Paper: PMC12506903
Source: Rummagene, which extracts columns of genes from supplementary tables. Genes are given as human symbols even where the study used another organism, and not in the table's order.

Column: KTIB_13_2399235.nxml-Table_2-Gene_name
Genes (5): GUSB, LIFR, MMP7, MMP9, OSM
